Gene lists read by software from the paper's tables and supplementary files (Rummagene). Names were converted to human gene symbols, whatever the organism studied; row order is not kept.

Genes (24): ID1, TFDP1, SMAD6, BMP7, BMPR1A, INHBA, CUL1, BMPR2, PPP2CB, PITX2, SMURF1, ID3, LTBP1, TGFB2, BMPR1B, TGFBR2, SMAD3, ZFYVE16, ID2, MYC, THBS1, ID4, MAPK1, CDKN2B
Column: pone.0072334.s003.docx-0-Symbol
Caption: our research showed that TGF-β signaling pathway was enriched by 24 differentially expressed genes (**Table S3**)  Symbols of 24 genes enriched in TGF-beta signaling pathway. (DOCX)  Click here for additional data file

Paper: PMC3817162
